Paper: PMC6105390
Source: Rummagene, which extracts columns of genes from supplementary tables. Genes are given as human symbols even where the study used another organism, and not in the table's order.

Column: v1.xml-Table_1-Symbol
Genes (72): MAP2K1, B4GALT4, MTTP, LBH, FA2H, ABCD3, ABCG2, MGLL, TRIM6, SLC25A20, SFXN3, DAP, NQO1, SRD5A1, MYOF, CREG1, BMPER, DLGAP5, SLC22A3, CYP4F12, CDC45, COQ6, SLC9A3, CLCA1, CA1, SLC1A1, CLCA4, NAPSA, ROR1, PLA1A, CPT2, SLC51A, ACADM, ENTPD4, FAM81A, PDK4, TM4SF4, RBP7, BACE2, NDRG1, CTSH, ARHGAP20, GNAI1, ACSBG1, DBI, SGK2, DUSP3, PTGR1, LPCAT3, RNASE1, AQP8, ANXA3, ARG2, GPSM2, LHFPL1, CAT, BTC, ABCB1, ADTRP, ARNT2, ENTPD5, CTSE, NIBAN1, SYTL4, SLC23A1, SLC39A2, ALDH3A2, CYP1A1, NSL1, ACAD11, FABP1, BHLHE40
